Paper: PMC8026525
Gene lists read by software from the paper's tables and supplementary files (Rummagene). Names were converted to human gene symbols, whatever the organism studied; row order is not kept.

Column: v1.xml-Table_1-Protein_s
Genes (7): SASS6, CEP63, FBXW5, STIL, CEP135, CEP131, CEP85
